Gene lists read by software from the paper's tables and supplementary files (Rummagene). Names were converted to human gene symbols, whatever the organism studied; row order is not kept.

Genes (12): CA1, CA10, CA11, CA12, CA2, CA3, CA4, CA5A, CA6, CA7, CA8, CA9
Column: fpsyg-14-1110287.nxml--Observation_variable
Caption: factor analysis. Through principal component analysis, four factors were recovered for exploratory factor analysis. **Table 2**  The EFA Results of CAAS-SF ChinaConcernCA2CA3CA1CA4CA6CA5CA8CA9CA7CA11CA12CA10Sampling suitability measureBartlett testdfpVariance explanation rate (after rotation)Cumulative variance explanation rate (after rotation)

Paper: PMC9911827
